Paper: PMC10087778
Source: Rummagene, which extracts columns of genes from supplementary tables. Genes are given as human symbols even where the study used another organism, and not in the table's order.

Column: HUMU-43-1745-s002.xlsx-Sheet2-Unnamed_12
Caption: have been identified in large sequencing projects focused on cardiac diseases (Supporting Information: Table **S1**)  Supporting information  Click here for additional data file
Genes (14): PLN, ACTC1, KCNJ5, LDB3, VCL, MYH7, TRPM7, MYH6, RYR2, TNNC1, SCN5A, MYBPC3, CMYA5, MYOM1
